Paper: PMC6206200
Gene lists read by software from the paper's tables and supplementary files (Rummagene). Names were converted to human gene symbols, whatever the organism studied; row order is not kept.

Column: ECE3-8-10306-s001.docx-0-Cave
Caption: 28S D1–3 were excluded for Pogonognathellus due to inconsistent amplification. See Supporting information Appendix **S1**  Click here for additional data file
Genes (10): FUT1, PKHD1, PACC1, MYC, ADCY3, SERPINB3, STT3A, CCL27, ADCY1, STC1

Column: ECE3-8-10306.nxml--Cave_abbrev
Caption: the Mississippi River border of Illinois and Missouri (gray) (adapted from Panno et al. (**1**)  Caves sampled for this study including abbreviated cave names, locality information, and number of Pygmarrhopalites (A) and Pogonognathellus (T) specimens sequenced from each caveAVAPSCAUCFPCHSCILCMJPPACWRMINCSPCSTCAC1AC3AC4AC5FRCAC2BMCMYCSSCSCCTMCCFCESC
Genes (14): PKHD1, PACC1, ADCY1, SERPINB3, UCN3, STT3A, ADCY5, ADCY2, STC1, FUT1, CCL27, ADCY4, ADCY3, MYC
